Gene lists read by software from the paper's tables and supplementary files (Rummagene). Names were converted to human gene symbols, whatever the organism studied; row order is not kept.

Genes (24): ABI2, ADCY3, ADIPOR2, ATMIN, CCL2, CORO1C, CTSK, CUL5, DEDD, EI24, LAMA3, MGP, NLK, POSTN, PRDX3, RAB1B, S100A16, SDHA, SPARC, TFRC, THY1, TNFRSF10B, TP53INP1, YWHAE
Column: PC2017-4893921.nxml--Gene_symbol
Caption: pronounced enrichment or depletion in the Ago complexes of DU145 cell are presented in **Table 1**  Abundance of selected mRNAs in AGO complexes of DU145 PCa cells in comparison to prostate normal fibroblasts (PNF08)THY1MGPPOSTNSPARCCCL2CTSKYWHAEPRDX3CORO1CTP53INP1TFRCLAMA3EI24ADCY3SDHAADIPOR2NLKATMINRAB1BDEDDTNFRSF10BABI2CUL5S100A16

Paper: PMC5253174
